Source: Rummagene, which extracts columns of genes from supplementary tables. Genes are given as human symbols even where the study used another organism, and not in the table's order.

Genes (5): MC1R, MC2R, MC3R, MC4R, MC5R
Column: fendo-08-00013.nxml--Receptor
Caption: nature of each receptor because all displayed distinct pharmacological and tissue distribution profiles (Table **1**)  Ligand selectivity and expression profiles of melanocortin receptorsMC1RACTHRMC3RMC4RMC5R

Paper: PMC5292628
